Paper: PMC4822946
Gene lists read by software from the paper's tables and supplementary files (Rummagene). Names were converted to human gene symbols, whatever the organism studied; row order is not kept.

Column: pone.0152107.s002.docx-0-Gene; pone.0152107.s001.docx-0-Gene
Caption: initial GWAS reports in adult populations. Results for all SNPs tested are presented in **S2 Table**  Results from mixed effects regression analysis in children.(DOCX)  Click here for additional data file
Genes (34): ADCY5, ADRA2A, AMT, ARAP1, CDKAL1, CDKN2B, CRY2, DNLZ, DPYSL5, FADS1, FOXA2, GCK, GCKR, GIPR, GLS2, GRB10, IGF2BP2, KL, MADD, MTNR1B, OR4S1, P2RX2, PCSK1, PDX1, PPP1R3B, PROX1, RREB1, SLC2A2, SLC30A8, TCF7L2, TOP1, VPS13C, WARS1, ZBED3
